Paper: PMC11957438
Source: Rummagene, which extracts columns of genes from supplementary tables. Genes are given as human symbols even where the study used another organism, and not in the table's order.

Column: cohem-32-138.nxml-Table_2-Mutation
Genes (13): ALK, CDKN2A, CDKN2B, CTNNB1, EGFR, ERBB2, KEAP1, KRAS, MET, PTEN, ROS1, STK11, TP53
